Paper: PMC12721883
Gene lists read by software from the paper's tables and supplementary files (Rummagene). Names were converted to human gene symbols, whatever the organism studied; row order is not kept.

Column: jci-136-171634-s226.pdf-0-Unnamed_1
Genes (28): NRAS, RUNX1, ZRSR2, EED, GATA2, CTCF, RAD21, BRAF, SETBP1, PHF6, KDM6A, MPL, SETD2, WT1, KIT, IKZF1, IDH1, PTPN11, SUZ12, CBLB, SMC1A, EZH2, CSF3R, U2AF2, SMC3, ETNK1, PDS5B, ETV6
